Paper: PMC7339620
Source: Rummagene, which extracts columns of genes from supplementary tables. Genes are given as human symbols even where the study used another organism, and not in the table's order.

Column: mmr-22-02-0915.nxml--Gene
Caption: and thus were deemed the hub genes that may play important roles in DCM (**Table V**)  Topological properties of hub genesPENKCHRDL1CALUAPOL1IGFBP3CP
Genes (5): CALU, CHRDL1, CP, IGFBP3, PENK

Column: mmr-22-02-0915.nxml--Upregulated_gene
Caption: and thus were deemed the hub genes that may play important roles in DCM (**Table V**)  Topological properties of hub genesPENKCHRDL1CALUAPOL1IGFBP3CP
Genes (30): ASPN, CCDC80, CCN2, EIF1AY, FMOD, FRZB, HBB, HSPA2, JAK2, LTBP2, MFAP4, MXRA5, NAP1L3, NPPA, NPPB, OGN, OMD, PHLDA1, PLCE1, POSTN, PRELP, RGS4, SERPINE2, SFRP4, SMOC2, STAT4, THBS4, TNNT1, UCHL1, USP9Y

Column: mmr-22-02-0915.nxml--Downregulated_gene
Caption: and thus were deemed the hub genes that may play important roles in DCM (**Table V**)  Topological properties of hub genesPENKCHRDL1CALUAPOL1IGFBP3CP
Genes (30): ADAMTS9, AQP3, AQP4, C1orf105, CA14, CCL2, CD14, CD163, CORIN, CPNE4, DHRS7C, DLK1, ETNPPL, F13A1, F5, HEY2, HINT3, HOPX, KCNIP2, LSAMP, LYVE1, MYH6, NAMPT, PLIN2, RARRES1, SELE, SERPINA3, SLCO5A1, TOGARAM2, VSIG4

Column: mmr-22-02-0915.nxml--Hub_gene
Caption: and thus were deemed the hub genes that may play important roles in DCM (**Table V**)  Topological properties of hub genesPENKCHRDL1CALUAPOL1IGFBP3CP
Genes (6): APOL1, CALU, CHRDL1, CP, IGFBP3, PENK
